Gene lists read by software from the paper's tables and supplementary files (Rummagene). Names were converted to human gene symbols, whatever the organism studied; row order is not kept.

Genes (205): DOK2, MS4A6A, ADORA3, SIGLEC1, LY86, LGALS9, MS4A4A, FCGR3A, CARD9, SIRPA, DOCK2, GIMAP6, PTPRO, NLRC4, CMKLR1, SH2B3, NPL, MS4A7, CD180, CD86, CD163L1, LCP1, CD300C, ITGAM, HLA-DMB, BIN2, ARHGEF6, ATP6V1B2, C1QA, CSF2RB, TFEC, PDE6G, LILRB1, MFSD1, STK10, CCRL2, NCKAP1L, GPR65, SASH3, CD28, EMILIN2, DPEP2, WIPF1, CLEC4A, ATP8B4, TLR4, SELPLG, F13A1, CD163, NCF2, CCR5, FCGR1A, LCP2, FGD2, SPI1, SLCO2B1, TREM2, TMEM150B, LIPA, IL12RB1, MSR1, RNASE6, LILRB4, SLA, CD4, CYBB, HLA-DPA1, OTOA, GM2A, GPR137B, GIMAP4, LPXN, DAB2, CD84, TRPV2, MAF, AP1S2, P2RY12, LAPTM5, ITGB2, IFI30, PLEK, ITGAX, SLAMF8, LILRA4, FERMT3, CD300LF, SIGLEC7, CD80, FPR3, GPR34, SNX20, PDCD1LG2, PIK3R5, MFNG, IKZF1, BTK, MAFB, C1QB, SIGLEC9, LAT2, ACP5, AIF1, HCK, GAL3ST4, TMEM86A, PTPRC, VSIG4, MRC1, TLR7, IL2RA, FCER1G, ADAP2, C1QC, GLIPR1, LILRB3, FAM78A, PIK3AP1, TNFSF8, TYROBP, LILRB5, PLA2G15, FOXP3, FGR, HAVCR2, RTN1, CD53, TM6SF1, PLXDC2, P2RY13, NRROS, SIRPB2, ACSM5, KCNAB2, KCNK13, WAS, APOC2, ALOX5, MNDA, MYO1F, LAIR1, DNAJC5B, PLEKHO2, SLC37A2, CRYBB1, AOAH, SLC15A3, CEACAM21, IRF8, CTSB, IGSF6, SLC7A7, CD209, P2RX7, CD14, CD5, FOLR2, GPNMB, ZEB2, FCGR2A, ARHGAP30, RGS18, LSP1, EVI2A, GNAI2, SLC31A2, TIPE2, CD37, PTAFR, NLRP3, CORO1A, TMOD2, CD68, CYTH4, HLA-DPB1, EVI2B, SIGLEC14, SLC2A9, SCIMP, LILRA6, NFAM1, PARVG, IL10RA, HLA-DOA, IL10, CR1, PIK3R6, NCF4, CPVL, MPEG1, TLR8, RUBCNL, LRRC25, CSF1R, ABI3, SPN, STAC3, MPP1, SIGLEC8, PILRA, TMEM273, SLC1A3, AGAP2, CD33, C3AR1
Column: Table_1.docx-0-Correlated_Gene
Caption: were screened according to |log ratio| >0.8 and p<0.05, using the cBioPortal database ( **Supplementary Table 1**)  Click here for additional data file

Genes (22): CD1C, C3AR1, CD2, ITGAM, CSF1R, SIGLEC5, ITGAX, CD3D, CD3E, GZMA, CCR7, HLA-DQB1, CD19, HLA-DPB1, HLA-DPA1, CD8B, CD79A, MS4A1, CD86, NRP1, CD8A, HLA-DRA
Column: fonc-12-1043862.pdf-2-Unnamed_1

Paper: PMC9732578
